Paper: PMC9114748
Source: Rummagene, which extracts columns of genes from supplementary tables. Genes are given as human symbols even where the study used another organism, and not in the table's order.

Column: Table_1.xlsx-Table_S1-Supplementary_table_S1_Primer_sequences_and_their_PCR_conditions_in_this_study
Caption: used for quantification (48). The primers used in the present study were described in **Supplementary Table S1**  Click here for additional data file
Genes (6): ITGB7, BCL2, CDKN1A, MYB, FGF9, F2R
